Paper: PMC4431666
Source: Rummagene, which extracts columns of genes from supplementary tables. Genes are given as human symbols even where the study used another organism, and not in the table's order.

Column: mmc2.xlsx-All_proteins-Unnamed_2
Caption: acids in cell culture studies followed by liquid chromatography-tandem mass spectrometry (LC-MS/MS; Figure 3B; **Table S1**)  Table S1. Ku70 Interactors Identified by LC-MS/MS
Genes (637): CCT8, DNAJB11, BCLAF1, YBX1, MSH2, SLC25A1, ACTR2, PRDX6, RALY, MACROH2A1, LARP1, FARSB, PDCD11, MATR3, DBNL, SHC1, CNOT12, ANXA1, USP24, LYPLA2, DPYSL3, SEC24A, SLC25A3, CAPZB, NAP1L1, COPB1, PHGDH, DDX5, MSN, EFTUD2, DTYMK, SDCBP, ATG7, CNN2, FBXO21, MYD88, LANCL1, PFAS, U2SURP, VIM, SRR, PTPN1, MVB12A, UBTF, PSMD1, BAZ1B, RFC4, PPP1CA, PRDX4, INPPL1, RUVBL2, PCBP2, BAG2, ACLY, SMARCA2, XPOT, FBXO22, NPEPPS, RPS20, HPRT1, DDX41, PSME1, RPL21, NUDT16L1, ALDH18A1, PYGB, DNAJC9, KIF5B, SMARCA1, CYFIP1, IARS1, XRN2, PIK3R2, CFL1, RPL19, GMPS, MCM3, PNN, UBA1, TRIM5, RAB5C, ACTN1, MAP2K3, ARPC2, FLII, ERO1A, RPL5, KCTD6, HSPA5, CCT3, PDLIM5, RBBP4, CCT6A, GFPT1, STAT3, UCK2, BLVRA, CBR3, ADAR, CDK4, PTPN12, PRKAA1, PTPN11, RFC2, EMD, LPP, PDP1, MAP4, HNRNPF, DCPS, SF3B3, TUBB, ALDH1B1, CCAR2, NRP1, GALE, RPS7, DDX21, RPL10A, KHSRP, PDLIM7, PSMA3, PDCD6IP, LIG3, PARP4, PNPO, STARD7, TSLIG3A, DST, TUBA4A, RPL12, COL8A1, AKAP12, MYO1B, EGFR, PLPBP, WASHC5, HABP4, SLC2A1, AHNAK2, CAVIN1, LARS1, SRPRB, GART, TNPO1, ASCC3, DNPEP, PFKP, HNRNPK, GRB2, RPL13A, DLST, ITGB5, LAMC1, THRAP3, RPS4X, RPL23, MVP, XPO1, C1QBP, CAPN2, PARP1, CRKL, AHCY, SMCHD1, CTNND1, DDX1, PALLD, TXNDC5, CASK, PRPF8, ATP1B3, HDAC6, HNRNPL, FN3KRP, CLTC, ARHGEF2, TOP1, CAPZA2, OPA1, PCBP1, PSMC4, AGRN, SMARCA4, KDM2A, BPNT1, NCKAP1, RARS1, AMPD2, CTSB, SMAP1, INPP5K, PSMD3, PAPSS2, TXNRD1, PSMC6, MTAP, CAPN1, VARS1, UBR5, SRSF3, ATP5F1B, CCT7, ATP5F1A, WBP2, RASA1, PARS2, HSPD1, PDIA6, TMEM33, CAPNS1, FLNC, RPL14, SEC23B, GPC1, NUMA1, SERBP1, UPF1, HDAC10, PRMT1, TMOD3, HDGF, RPS6, XRCC6, PRDX1, KANK2, RPL8, SEPTIN7, SF3B2, SF3B1, SLC25A5, CORO1C, BCAT1, FHOD1, RSU1, CNN3, CUL4B, XRCC5, RPL13, IBA57, CSE1L, ACTG1, TIGAR, FARSA, RFC5, SQSTM1, LMNA, PSMC5, ERP44, MYH10, CSK, UEVLD, ACACA, TRIM28, PHB2, SFPQ, SDHB, NUDC, H4C1, CDK1, DCTN2, SNX1, SH3KBP1, GSR, PCMT1, RACK1, SEC24C, CARM1, VCP, POLR2B, IAH1, DHX30, SRRM2, RCC2, HNRNPD, SPTAN1, RAB14, RPL18, NFKB2, PLEC, ACTR1A, PSMD7, GAPDH, RPS16, G6PD, OGT, DPYSL2, NPM1, DSP, ADO, YWHAE, RPL3, PSMA6, UBASH3B, FXR1, IPO5, FN1, SFRP1, PSMD14, VDAC2, SIRT5, YWHAZ, TUBB3, HSPA1A, NFU1, SEC23IP, GRHPR, PHIP, CAPZA1, KIF2A, NOSIP, EEF1D, RAD23B, SMC2, SMARCA5, ATP5F1C, MYLK, CTSD, PARK7, FLAD1, SNRNP200, PDLIM4, FBL, TTC4, DNMT1, RPS3, MTHFD2, IPO9, RAB18, FAM120A, NEDD4L, ANXA7, CTNNA1, CCT2, MPG, MTREX, SMARCE1, LPCAT2, PPP2R1A, PTBP1, CPNE7, FLNA, RPL9, EPG5, RECQL, EIF4A1, MAT2A, SEPTIN9, CARS1, PRDX3, TP53BP1, PDHB, SUZ12, UGDH, MAP1B, CUL4A, SUGT1, HP1BP3, TUBB6, CTBP2, MAPRE1, DNAJC7, HSP90B1, GCN1, TCP1, CAND1, PDCD2L, TFG, PLS3, MTHFD1L, TLN1, PSMD12, SUPT16H, SNX6, FSCN1, EEF2, ILF2, PSMD9, GSK3B, PABPC1, HUWE1, GBE1, PLOD2, RPA1, HADHB, GSTM3, PABPN1, LUZP1, HSDL2, PSMA1, UPP1, USP10, SEC16A, RCC1, TPM4, FGF2, RFC3, UBA6, NUCLEOLIN, TRIP12, RPS9, NIBAN2, FHL2, RPN1, MAT2B, BUB3, MYO10, CCT4, EHD2, CTPS1, HNRNPA0, CUL5, RSL1D1, EPRS1, WRN, ACSL3, MOV10, TAGLN2, FBXO3, FASN, RPA2, PKM, PITHD1, ILF3, FLNB, HSD17B12, RPS5, BZW2, RRM2B, EIF4G1, OGFR, MKI67, GIGYF2, RTRAF, PPP2R2A, UCHL1, DNAJA1, DDB1, RPL6, CALD1, TRIP13, HSPA8, ZNF207, SEC23A, LRRC47, RNPEP, OTUB1, CAD, VAPA, RNH1, PLIN3, POLDIP2, PSMD11, CNOT1, IDH3B, EEF1G, DEK, PELO, RBM14, DECR2, GPD2, TSG101, RPS3A, AHNAK, SRP72, AP3B1, CCT5, RPL18A, HNRNPAB, ARCN1, PSME2, MTHFD1, TOP2B, PSME3, PHB1, HMG20A, AIMP1, PSMC3, PGLS, EIF4A3, ALDH7A1, AIP, PSMA5, RPN2, HSPH1, ACTR3, IQGAP1, LIG4, IKBKB, ESYT1, SNX9, RAB34, PPP1R12A, CDK5, H1-5, TOP2A, SSRP1, HSP90AB1, NEK9, SLC25A11, DYNC1H1, PTPN9, IKBKG, ABCF3, VPS28, PSMD2, RPL17, PTPN23, KRT18, PSMC2, NAA15, CPOX, PSMD13, PAWR, HNRNPH1, STK39, IPO7, IMPDH2, COPA, SMARCC2, ELP1, HCFC1, RAB21, PBRM1, SNRPA1, GPNMB, SLC25A12, DDX17, PBDC1, SDC1, ABCF1, AFAP1, RAI14, DHX9, PTK2, STAU1, LRPPRC, MAP1A, SLFN5, DDOST, EEA1, NCBP1, RPL24, DHX15, MCM5, PEF1, MYOF, HNRNPM, TMPO, DDX6, CTTN, RTCB, RUVBL1, USP5, ANXA11, MAGED2, MYH9, RBM25, ALYREF, RPL15, RPL7, NACA, NUP155, RRBP1, PSMA4, C1orf35, PRPF19, SPTBN1, HNRNPA2B1, TBCD, ACTN4, CNP, HSPA9, PSMD4, CHD2, SERPINB6, MAP4K5, COASY, CKAP4, SDHA, CCN2, CALCOCO1, DNAJC10, TGM2, SERPINB8, SLC25A4, PDE12, RPS13, RPS2, PRDX2, RRM2, HERC4, RPS8, HDLBP, GNB1L, MACF1, WDR45B, DOCK7, HSD17B10, KARS1, GMDS, POLR2A, SLC25A6, PABPC4, GBF1, CACYBP, CKAP5, CBR1, FAS, EFHD2, GALK1, RPL10, ELAVL1, GNAS, MAPK14, HNRNPU, GOLGA4, GLRX3, PML, ACP6, RPL7A, STAT1, TUFM, PRKDC, CSDE1, RPL4, TFAM, TRIM25, PSMC1, LANCL2, ROCK1, HMGCL, NAGK, TPR, SFXN3, CBS, PPA1

Column: mmc2.xlsx-Ku_interactors-Unnamed_2
Caption: acids in cell culture studies followed by liquid chromatography-tandem mass spectrometry (LC-MS/MS; Figure 3B; **Table S1**)  Table S1. Ku70 Interactors Identified by LC-MS/MS
Genes (636): HNRNPH1, LARP1, DSP, CCT5, PEF1, RTRAF, HMGCL, RPL18A, RPS7, NUDC, PCMT1, KRT18, TRIM28, LANCL1, TRIM5, DDOST, PLOD2, RPA1, DHX15, SH3KBP1, KHSRP, FN3KRP, CAPNS1, TMPO, CASK, CACYBP, MYO10, HSPA8, AP3B1, SERPINB8, GSR, PABPC4, RPS13, ELP1, PFKP, PBDC1, MVP, XPOT, SEC24A, MAPK14, TSG101, LUZP1, RTCB, EFTUD2, RNPEP, CFL1, SF3B3, SRP72, WBP2, MKI67, CTSB, PTPN23, SUZ12, ACTN4, HP1BP3, COL8A1, DDX6, EHD2, RAB21, MAT2A, SMARCC2, PARK7, PRDX2, MAP1B, LPCAT2, SDHA, CALCOCO1, HSPA1A, EMD, ACSL3, CAPZA1, AIMP1, CBS, RAB18, G6PD, ACLY, GMPS, EIF4A1, SEC16A, EPG5, DCTN2, SPTBN1, CTSD, FARSA, TNPO1, PAXX, PTPN11, VPS28, PSMD11, UEVLD, GNAS, NCBP1, ANXA7, SMCHD1, PARS2, IDH3B, GOLGA4, EGFR, SRSF3, PRDX1, XRCC5, H4C1, RPL10A, HSP90AB1, SHC1, ADO, ERO1A, MSN, SEC24C, MTREX, PFAS, RRBP1, TP53BP1, TLN1, DNAJC9, NUMA1, CCT8, IQGAP1, PRMT1, EEA1, PHB1, NAP1L1, AKAP12, HPRT1, KIF5B, ANXA1, PSMC2, TUBB6, PELO, STAU1, KARS1, RAB14, DECR2, CNN2, ROCK1, NPEPPS, SPTAN1, CPNE7, RFC4, FLNA, ACTG1, AHCY, STK39, RBBP4, RRM2, FHOD1, VIM, RPL8, MYO1B, BZW2, PSMA5, DNAJC7, FAS, MAGED2, SLC25A11, RAB34, NAGK, KIF2A, HNRNPK, EEF2, PSMD3, RNH1, GSK3B, CNN3, RPL5, RUVBL1, PSMC6, UBR5, HUWE1, SUGT1, INPP5K, DNAJA1, CHD2, RECQL, IAH1, CUL5, LARS1, DYNC1H1, PHGDH, DNAJC10, GIGYF2, CNP, DLST, LAMC1, SNX6, UPP1, HSD17B12, DEK, EEF1G, GRHPR, PNPO, FLNB, STAT3, PCBP1, HERC4, TOP2A, SSRP1, RACK1, PLPBP, RPS4X, RBM25, TGM2, SEC23A, ERP44, SF3B2, ACTR1A, RAB5C, NAA15, TCP1, GALK1, PTBP1, RPL7A, SLC25A5, TRIM25, NOSIP, ATP5F1B, MTHFD2, IPO9, CCN2, PRPF19, TMEM33, IPO5, PITHD1, HNRNPD, USP5, MACF1, HNRNPAB, TTC4, MTHFD1L, MYLK, SNX9, PSMD2, PTK2, HMG20A, ARCN1, PAPSS2, FN1, PSMA4, RPL6, SF3B1, WRN, SMAP1, AHNAK2, PRKDC, NRP1, PPP1CA, TPR, DOCK7, HNRNPA0, GBF1, ATP5F1C, HSPA5, PHIP, PLEC, PARP4, CSE1L, HNRNPA2B1, BCLAF1, PRDX3, RBM14, SLC25A3, RPL10, RRM2B, SLC25A6, PDHB, KANK2, HSDL2, PSMC4, EIF4A3, PTPN12, SFPQ, UBA1, PRPF8, PML, CCT4, GMDS, ALDH1B1, FARSB, TOP1, DHX30, UCHL1, CARS1, PGLS, COPA, MPG, RPL7, SDHB, RPS20, LRPPRC, CSDE1, RPL4, NIBAN2, CPOX, LMNA, OPA1, MOV10, GLRX3, CAPN2, DBNL, EPRS1, GALE, FXR1, PTPN9, PSMC5, PSMC3, RPS9, FBXO22, USP24, TFAM, RPA2, SIRT5, STAT1, ATG7, TBCD, PSME3, MSH2, ATP1B3, MAP4, CTBP2, IKBKB, ANXA11, GART, USP10, DDX1, ABCF3, MAP1A, UPF1, CAPZA2, SRR, POLR2A, BUB3, SDCBP, PSMD7, CUL4B, CDK4, IMPDH2, PIK3R2, CCT7, PYGB, DCPS, CDK5, SNX1, H1-5, VDAC2, PKM, NEDD4L, RPL24, ELAVL1, UGDH, RPN2, POLDIP2, PALLD, CKAP5, CNOT12, ESYT1, LRRC47, ASCC3, TMOD3, GFPT1, CAPZB, RPS6, AIP, HDLBP, WDR45B, ITGB5, HNRNPL, SNRPA1, RPL18, HCFC1, RCC2, FASN, CORO1C, DPYSL3, ARPC2, SLC25A12, MATR3, CRKL, RPL13, SMARCA5, PSMA6, U2SURP, ACTR2, RFC2, CAD, ACACA, FLII, NFKB2, PDCD2L, DTYMK, TXNDC5, RARS1, DNMT1, PDLIM4, NUDT16L1, MAT2B, TOP2B, KCTD6, PDP1, VAPA, NUCLEOLIN, CCAR2, NPM1, RPL12, PAWR, DDB1, SMARCA1, EIF4G1, SLC2A1, TUBB, TFG, C1QBP, VARS1, SRRM2, MAP2K3, RALY, DDX17, GPNMB, GAPDH, AFAP1, CCT2, PPP2R1A, TIGAR, ALYREF, PSMD9, CDK1, DDX41, THRAP3, PDCD11, RPL17, RPL14, CTPS1, NFU1, MAPRE1, IBA57, PSMA1, SEC23IP, MCM5, NUP155, FGF2, IARS1, OTUB1, MCM3, FLAD1, LYPLA2, PSME2, BPNT1, SQSTM1, GPC1, C1orf35, DHX9, RASA1, SERPINB6, SMARCA2, DNAJB11, SLFN5, RFC3, CAVIN1, MTAP, YWHAZ, PARP1, PDIA6, STARD7, CNOT1, ALDH7A1, ALDH18A1, EFHD2, PSMC1, PLIN3, WASHC5, PABPN1, NEK9, ACTN1, ABCF1, HSPA9, GBE1, UBASH3B, SUPT16H, HSPD1, PPP1R12A, KDM2A, FLNC, HNRNPM, RPS5, SMARCA4, PDLIM7, VCP, RPL3, RPS2, FBXO3, NACA, PRKAA1, CBR1, ADAR, PRDX6, FSCN1, TUFM, SFXN3, GSTM3, SNRNP200, TRIP13, PLS3, RPS3, BAG2, MACROH2A1, OGT, SEC23B, CAND1, PSMD4, MYH10, MYD88, PDCD6IP, SRPRB, CKAP4, EEF1D, RPN1, POLR2B, SMC2, ARHGEF2, CAPN1, CARM1, LIG4, TRIP12, BAZ1B, GPD2, CTNND1, INPPL1, PSMD14, RSL1D1, TUBA4A, XRN2, CTTN, MTHFD1, XRCC6, CUL4A, TUBB3, AGRN, DPYSL2, TSLIG3A, RSU1, HNRNPF, CCT3, YWHAE, RPS16, PPP2R2A, PNN, RAD23B, HSD17B10, CYFIP1, BLVRA, TXNRD1, RFC5, UBTF, PRDX4, FBXO21, ILF2, XPO1, HDAC10, LPP, SLC25A1, CSK, RPL19, LANCL2, TAGLN2, FBL, UBA6, ILF3, YBX1, RPS8, MYOF, FAM120A, PPA1, CBR3, PSMA3, HDGF, PCBP2, RPS3A, DDX21, HSPH1, RUVBL2, PBRM1, COASY, LIG3, RPL23, SDC1, GCN1, HABP4, SLC25A4, ACP6, ZNF207, COPB1, RPL13A, ACTR3, CLTC, DST, RPL9, NCKAP1, RAI14, PDE12, SERBP1, RPL21, PSME1, UCK2, SMARCE1, PSMD1, MVB12A, RPL15, IKBKG, PDLIM5, HSP90B1, HDAC6, MYH9, AMPD2, DNPEP, FHL2, HADHB, MAP4K5, PHB2, PSMD13, PSMD12, TPM4, IPO7, RCC1, PABPC1, HNRNPU, AHNAK, SFRP1, CTNNA1, ATP5F1A, PTPN1, GRB2, DDX5, GNB1L, CCT6A, OGFR, CALD1, BCAT1
